Paper: PMC5318656
Source: Rummagene, which extracts columns of genes from supplementary tables. Genes are given as human symbols even where the study used another organism, and not in the table's order.

Column: mmc6.xlsx-sheet_1-Genes_associated_to_defects_in_Ph-like_B-ALL_Roberts_et_al_2012_Cancer_Cell
Caption: with genomic deletions/translocations that similarly overlapped with γH2AX regions identified by us (Figure 3B; **Table S5**)  Table S5. Gene Defects in Human B-ALL versus γH2AX Regions, Related to Figure 3
Genes (40): ABL1, AMN1, ARL8B, ARRDC5, BCR, BTBD7, CCNL1, CDH2, CDK6, CRLF2, DOCK8, EBF1, EDEM1, ELF1, EPOR, ETV6, FEM1C, IGH, JAK2, KLF2, MRC1, NCOA6, NUP214, OAZ1, PAX5, PDGFRB, RANBP2, RASSF3, RCSD1, SEMA6A, SH2B3, SLC2A5, SLC35A1, STRN3, SYNCRIP, TMEM236, TPM4, TSHZ2, UHRF1, ZNG1B
